Source: Rummagene, which extracts columns of genes from supplementary tables. Genes are given as human symbols even where the study used another organism, and not in the table's order.

Genes (71): NTF3 IL5 TSLP IL22RA1 CCL19 ADA MMP10 IFNG IL4 CXCL6 FGF19 IL17C IL20RA CSF1 OSM CD40 TNFSF12 CCL2 IL2 IL18 CD5 CST5 CX3CL1 CCL11 ARTN IL7 SLAMF1 CCL23 IL12B CXCL9 TNFSF10 LTA CCL8 CCL13 NRTN IL2RB HGF LIFR KITLG DNER S100A12 AXIN1 SULT1A1 IL17A CD6 IL10RA TNFSF11 CD274 LIF TNFRSF9 CXCL11 IL13 NGF CCL28 TGFA CXCL5 TNFRSF11B CCL20 CCL4 IL10 CCL7 IL6 CXCL1 IL10RB CCL25 CD244 CXCL10 TNFSF14 SIRT2 CDCP1 TNF
Column: 12967_2024_5993_MOESM1_ESM.xlsx-Table_S1-Unnamed_5

Paper: PMC11726950
